Gene lists read by software from the paper's tables and supplementary files (Rummagene). Names were converted to human gene symbols, whatever the organism studied; row order is not kept.

Genes (5): TGFBI, BIK, EGR3, GRB7, GAPDH
Column: bcr1344.nxml--Unnamed_0
Caption: was extracted using Isogen (Nippon Gene), in accordance with the manufacturer's instructions. Total RNA (**1**)  Oligonucleotides used in PCR amplificationTGFBIBIKCyclin G2GRB7EGR3GAPDH

Paper: PMC1410757
